Source: Rummagene, which extracts columns of genes from supplementary tables. Genes are given as human symbols even where the study used another organism, and not in the table's order.

Genes (6): KCNH2, KCNMA1, KCNN4, SCN9A, TRPA1, TRPV1
Column: 12915_2023_1617_MOESM3_ESM.xlsx-Fig8_FigS9-Target
Caption: Expression of SA8 genes across functional regions in A A. tenebrosa (n = **3**)  Additional file 3: File S1. Supporting data values for figures. Fig. 2A_I. MCScanX duplication classification. Fig. 2A_II. MCScanX collinear blocks. Fig. 3A. A. tenebrosa SA8 expression matrix. Fig. 3B. T. stephensoni SA8 expression matrix. Fig. 4A. T. stephensoni WGCNA module membership. Fig. 4B. A. tenebrosa WGCNA module membership. Fig. 6. SA8 phylogenetic distance matrix. Fig. 8_Fig. S9. patch clamp electrophysiology measurements

Paper: PMC10210398
